Paper: PMC2944173
Gene lists read by software from the paper's tables and supplementary files (Rummagene). Names were converted to human gene symbols, whatever the organism studied; row order is not kept.

Column: 1477-7827-8-109.nxml--Aquaporin
Caption: encoding water channels from the human uterus [6]. Afterwards, Li et al. [7] found AQP**1**  Cellular localization of aquaporin isoforms in the mammalian uterusAQP0AQP1AQP2AQP3AQP4AQP5AQP6AQP7AQP8AQP9AQP10AQP11AQP12
Genes (13): AQP4, AQP12A, AQP7, MIP, AQP11, AQP3, AQP2, AQP8, AQP5, AQP1, AQP9, AQP10, AQP6
